Paper: PMC5995803
Gene lists read by software from the paper's tables and supplementary files (Rummagene). Names were converted to human gene symbols, whatever the organism studied; row order is not kept.

Column: 41598_2018_27293_MOESM3_ESM.xlsx-Table_S2-Table_S2_Pubmed_mentions_of_the_top_ranked_cell_type-enriched_genes
Caption: of the cell types and the word defining that specific cell type (Supplemental File **2**)  Supplemental File 2
Genes (579): PGM2L1, MOB3B, GABRA1, RFX4, LHFPL3, P2RY12, C5AR1, SERPINI1, SLC24A2, NYAP2, ATP1B2, ABCB1, COL4A1, GLRA2, SPHKAP, PSD2, GPR37, SLC1A3, CTSS, TNFSF10, FSTL5, DSCAM, PTAFR, OLFML3, PDGFRA, SORCS1, RANBP3L, CCRL2, ST18, PLEKHG3, GRIA3, EPAS1, DCX, HEPACAM, ARHGDIB, TTYH1, CLIC5, TBXAS1, SLC1A4, CD84, SLC6A11, SAMSN1, ADHFE1, FN1, VCAN, CHST6, ITGAM, CXCL12, BCAS1, SV2B, DTNA, CALCRL, SFXN5, RGS4, SLC7A10, F3, SOX10, PROM1, FRMPD4, TMEM278, WWTR1, GPR183, PLLP, GJC3, TMEM125, PLPP4, PLEKHB1, VSNL1, GLI3, RGS10, BCL11A, PNLIP, GPR37L1, MAL2, IGFBP7, SIGLEC7, HHIP, MYRF, CLDN11, SLC7A14, NRXN3, SLITRK1, SLC13A5, GALNT13, GPAM, PEX5L, CSF1R, FGFR3, ROBO2, IL10RA, GPSM2, EGFR, CHRDL1, DOCK8, GDA, GABRB2, ZNF488, NELL1, PRR18, LRRTM4, C1QA, ETNPPL, EBF1, LGI3, ACSL6, PLP1, DDAH1, STK32A, SLC15A2, FLT1, ATP1A3, SLITRK3, SLC7A2, CLU, HAVCR2, GAP43, LCP2, CLEC4A, PCSK2, ETS1, DPYD, GPR158, APBB1IP, MYT1L, ANO4, FGD2, SELPLG, CDH5, NFASC, MAFB, FYB1, CAV1, ID4, SOX6, VWF, SLC12A5, HMCN1, VSTM2A, CSMD3, DOCK5, GRIA4, ACVRL1, TNFAIP6, TMEM255B, CPE, RHOH, CACNG4, PREX2, OLIG2, PNOC, APLP1, STMN4, ERMN, PLPPR4, RORB, EMCN, SLC44A1, B3GAT2, SCD, CCDC141, GRIN2B, ADCYAP1R1, MYO1B, PLD4, SLC11A1, ABCD2, NPY, DOCK2, PLAAT3, NRIP3, GPR83, ITM2A, RGS1, SLITRK4, MEGF10, NELL2, HBB, ITGA1, SGK2, MPEG1, BLNK, CNTNAP2, LUZP2, P2RY13, SLC2A1, KLK6, CX3CR1, SLC16A4, NKAIN2, PLEKHH1, SLC35F1, GLTP, OCLN, AGT, NID1, SLCO1C1, TYROBP, EMID1, FOLH1, PPP1R3C, HTRA1, SLC39A12, SNAP25, SULT4A1, EDN1, RGS5, KIT, SDC4, OLIG1, C1QL1, SGPP2, SYNPR, PODXL, NOSTRIN, QDPR, PTGDS, RAB3C, INA, OTULINL, CA14, ERBB4, SYNGR3, CHRNA4, SUSD5, SLC25A18, GRIN2A, HK2, MMP16, ABCG2, LRRTM3, RLBP1, SLC1A2, NTSR2, MAL, SHE, DISP2, STMN2, VIM, FEZ1, CHGB, SCRG1, PLTP, KCNN3, TLR7, TMEM63A, PAMR1, CNR1, RTN1, ELOVL2, CSPG5, CA2, CLDN5, TMEM204, SEZ6L, OSMR, ZMAT4, GJB6, MLC1, MATN4, AQP4, LRRN1, CHI3L1, CD14, PCDH15, PLEK, FLI1, GABBR2, KCNC2, CD74, LYN, IL6R, RBM47, SYT1, SLCO1A2, CSF3R, SRRM4, ATP10A, DIO2, OLFM3, SLC2A13, GSN, HCLS1, NIPAL4, LIX1, KCNJ16, CNP, MFGE8, PTPN6, FA2H, LEF1, UGT8, ADAMTS4, APOLD1, MAP6D1, GPC5, TUBB4A, CCL2, TMEM47, SLC7A11, ST8SIA3, CD86, SCARA3, GPR84, FOXC1, ERBB3, ACOT11, MBP, PECAM1, ICAM2, ATP1A2, ZNF536, ARHGAP29, BCAT1, MFSD2A, EDIL3, CNTN2, BCAN, GFAP, CKAP2, GABRG1, IFITM1, RGS20, EVI2A, SOX7, UGDH, ENG, MT3, EDN3, PRODH, GAD2, SPP1, DPP6, SLC39A8, MEGF11, TM4SF1, ANXA3, BRINP3, SYT4, PLCD4, SLC4A10, ELAPOR1, AGPAT4, GRIA1, PCDH9, GFRA1, SLC6A13, MECOM, KCNJ3, GPR34, C1QB, GALNT6, MMRN2, GAL3ST1, NDNF, MYT1, PTPRC, CSRNP3, MRC1, ELAVL2, OMG, KCNJ10, CSMD1, IL1B, DYNC1I1, RAB3B, ENPP6, PAX6, FCGR1A, C3AR1, SLC14A1, SNTG1, CA4, THBD, ABCC9, NCALD, RBFOX1, TRIM59, NAP1L2, NLRP3, ERG, ADARB2, KCNQ5, SH3TC2, ANXA2, RUNX1, VAV1, IL1R1, MYORG, GABRG2, PLPPR5, CLSTN2, VIP, S1PR5, PIK3R5, TLR1, TMEM132B, PIK3CG, PTGS1, TRIL, GIMAP6, SLCO2B1, ACSBG1, SYT13, PNMA2, SLC19A3, SULF1, RGS8, PPP1R16B, SPARC, RELN, FABP7, TMEM119, TREM2, HIGD1B, EDNRB, CDH19, CLEC14A, FIGN, CD83, APOD, CD300A, CAVIN1, ITGB8, SHC4, TMEM255A, CMTM5, ARHGEF26, ALDOC, NDRG2, CSPG4, CD93, HEXB, PENK, CXCL16, SEPTIN4, CACNA2D1, CADPS, KCNH8, ESAM, IKZF1, SCG3, PRKCQ, PSAT1, IRF8, TNR, KDR, GRM3, ATP13A4, LYZ, CCP110, C1QC, JCAD, HPGDS, EZR, ADCY4, OPALIN, TPPP, TLR2, TTLL7, DLX1, IL1A, TIE1, SCN2A, SCG2, SULF2, ANXA1, PRKG2, CD53, HEG1, NTRK2, UCHL1, NWD1, HAS2, AIF1, PPP1R14A, TBX3, ACAN, CGNL1, NDRG4, BMPR1B, ENPP2, ANLN, RAB33A, ROBO4, XYLT1, SLC4A4, PLPP3, THEMIS2, GABRB1, NCAN, LY86, NXPH1, COBLL1, BSG, TEK, COBL, PTPRZ1, FAM107A, TMEM130, LPCAT2, GNG11, NET1, SLA, FCER1G, GJB1, GJA1, RNF43, SH3GL3, MYCT1, PTPRB, SOX9, SERINC5, MGST1, SEMA5A, CCL3, S1PR1, S100B, UACA, SLC2A5, RHOU, MOBP, ASPA, CDK18, CLDN10, OPCML, MAG, SUSD3, GDPD2, TAC3, BCL2A1, LAPTM5, TSPAN2, CD34, GAD1, ITGB2, SST, LCP1, NINJ2, NDRG1, TMEFF2, ALDH1L1, SPARCL1, FCGR2A, ARHGAP25, TF, ZNF804A, CNTN1, CCL4, TGFA, SRGN, GPR17, IGF1, TMEM100, NEU4, SLAIN1, IL33, ALOX5AP, CCK, SYK, DBNDD2, GATA2, CALB2, ADAM12, CYYR1, AHNAK, CRYAB, SEMA3D, NCKAP1L, FGFR2, SLC38A5, LGR4, POU3F2, MOG, KCNA1, PALMD, NLGN1, CAVIN2, CELF4, LPAR1

Column: 41598_2018_27293_MOESM2_ESM.xlsx-top_human_expression-Unnamed_3
Caption: and used the median of the ranks to order genes. We present the top **1**  Supplemental File 1
Genes (2449): SGK1, SLITRK2, BZW1, RPL21, DDX6, ATF2, CXCL12, RBBP4, VEZF1, DTNA, PTPRG, MRTFB, RELN, RGCC, TUT4, LIPA, CHMP5, STRN, HYCC1, RGS5, RPL10, SGIP1, SPOCK1, EDIL3, DARS1, RPL9, NUCLEOLIN, LHFPL2, ITSN1, HSPD1, CHD1, THOC2, CTNNB1, TMEM144, BPTF, PNMA1, ST6GAL1, KIAA1549L, FBXW11, CD69, NMNAT2, HOMER1, SSR3, HSPH1, C2CD2, SERINC1, CSRP1, TRA2A, PTMA, ATP5PB, FGF1, ADD1, SRSF7, PPIG, BNIP3L, RPS13, AMOT, SELENBP1, MAN1A1, NDUFS1, GPX1, GRIA1, TAC3, ITGAX, PRELP, NCOA4, RASAL2, STON2, FGF12, TMEM59, PARM1, BTAF1, TNKS2, FCER1G, SRP14, PCBP2, CLASP1, BPNT2, GRIN2A, AP1S2, CAP1, CCNL1, LPIN1, DENND4C, GPATCH2L, INA, SOAT1, TOB1, TIA1, PKP4, BGN, ACAA2, TMX4, IRAK2, SLC38A2, PLXDC1, STXBP3, INTU, EPB41L3, HP1BP3, PTPRC, IFI27, SPARC, WWP1, EGR1, ZBTB1, MTSS1, PDE4D, IVNS1ABP, MYL12B, MT-ND3, SLCO1A2, CD200, SKIC3, PROX1, IPCEF1, PLCL1, MAP4, PTK2, PCLO, ETS1, ELOVL5, SIN3A, HSD17B12, BCL6, RPL24, HSPA4L, PLD1, PLS3, MT-ATP8, KLHL24, NADK2, MEGF9, ESYT2, BAZ1B, PRRG1, KCTD16, TMEM132B, FOXP1, TXNIP, SYNCRIP, LEPROT, SKAP2, CNOT2, ILF2, PLEKHH1, MT-CYB, BTBD8, VCL, RAP1GDS1, PPM1A, RIDA, PNRC2, ACSL1, C1QB, NIN, SDCBP, BACH1, SAR1A, YME1L1, EPS15, WAPL, HNRNPDL, SLC48A1, CLCN3, RDX, CIT, IDS, PALS1, TCF4, FNIP1, EMB, LRRC7, APAF1, ADAR, VAPA, ATP13A4, LANCL1, ARL8B, ACADM, MORF4L2, RLF, PMP2, PPP1R10, MAP3K2, WASHC4, ZFR, WIF1, SERPINB6, SRGAP1, DPP10, SYNPO2, ENC1, TMSB10, CADM1, HNRNPK, RPL11, SECISBP2L, GM2A, GABBR2, ADGRL3, MIA3, PHLDB2, ARHGAP15, SKIL, XRN1, SP100, LAPTM4A, NDRG4, FGL2, ABCC9, TSPYL2, MT-ND4L, SOX9, PAICS, CLIP3, GABRB3, N4BP2L2, CAPN2, BSG, ATF4, RCAN2, STOM, ATP5F1A, ABLIM1, TLR2, MGST3, IDI1, CD34, HECTD4, C2CD5, ZFHX3, DYRK1A, TOR1AIP2, ENSA, PPP6R3, RNF130, RPL34, UBL3, RPL31, RNF19A, RAB30, PDE4B, DIP2B, ZNF292, HNRNPU, G3BP1, SIK3, MFAP3L, HBEGF, CRKL, NDFIP1, DHX15, AGT, NEDD4L, GLS, NTRK2, ITGAM, NCAM1, EPB41L1, KCNMB4, EWSR1, CCNI, DLGAP1, BACE1, MED13L, RAD50, APBB2, P2RY1, MS4A7, CSDE1, SCN3A, SEC14L1, RHOA, CDC50A, IKZF1, ZRANB2, DDX5, ETS2, PGRMC1, ENO2, GABRB2, ZNF146, CLK1, ARHGEF7, BAZ1A, FPR1, GJA1, RGL1, RND3, NECAP1, ZNF483, MAP4K4, RMND5A, BMPR1B, ZDHHC2, NEDD9, FAM120A, RTTN, YLPM1, NEMF, TMEFF2, SLC35F1, COX7B, ANKRD28, TNRC6B, DNAJB1, RIMS2, CD63, CMYA5, PRPF38B, EZR, USP15, TPR, NKAIN3, PEA15, CAT, PDLIM5, MAGI2, GABPB1, JCAD, TMED8, TBC1D15, VIP, NUDT3, FOXN3, TNRC6A, ADAM28, B4GALT1, ARL5A, DOCK1, PDE8B, KBTBD2, CD9, PRDX1, ENG, ANP32E, PAFAH1B2, NAV3, PLLP, MAST4, STXBP5, TNFAIP3, TOMM20, LGMN, SEC62, CNDP2, SLC25A3, MKNK1, PLEKHA1, AHI1, SPART, DICER1, MARK3, PIK3C3, TARBP1, MT-ND2, ASAH1, SUB1, KCNJ2, RC3H1, RPL32, RSL1D1, TGFBR1, PLPP3, MORF4L1, TPP1, ATP5F1B, SNX27, OPHN1, RPL38, SPIN1, INO80D, PPM1H, VDAC1, BLTP1, MGST1, RPL41, VPS13C, VWF, CAP2, TCEAL2, GPR183, HNRNPR, SENP7, DUSP10, SFPQ, FMN2, TNKS, UGCG, PRPF8, DLG1, TUB, HSBP1, GPC5, MON2, H3-3B, RPL4, PIK3AP1, DDX46, CDC42SE1, THEMIS2, SNRNP200, ARF4, RBM3, RPL37, ATP1B3, CILK1, ACTB, MGAT4A, ELAVL2, CPE, ERBIN, CABLES1, ATP10B, PRXL2A, S100B, ANKRD10, NEO1, RBM39, ICAM1, LMO3, RPS12, CDKN1A, ATRX, SREK1, PPP1R9A, EIF4A3, TIPARP, EDN3, MSR1, LRRFIP2, RAC1, ERRFI1, PSMC2, HADHA, MOB3B, CHD9, SRP9, GPRC5B, STK17B, ADGRG1, CTNNA1, PLIN2, PEBP1, SGCB, U2SURP, FUS, TRIP12, SYNE1, USP54, RASSF4, CFL2, SF3B1, CDH10, TRIM38, SLC2A13, KCNQ3, ZNF532, MTDH, FAXDC2, DCUN1D4, SCRN1, UBAP2L, P2RY13, CYBB, PPFIA1, TCF12, IARS1, DECR1, DNAJC10, JAK1, GDAP1, KIF1B, PTPRA, FAM107A, FCHSD2, CAMK2N1, SEPTIN4, GAPDH, KIF2A, CD53, ABCG2, SLC15A4, APPL1, BCAN, FAM184A, PDIA3, RNASE1, TMED10, RGS2, GARNL3, PDCD4, ZNF644, FOSB, ENPP2, NCOA3, RBSN, SPEN, BTBD3, FRYL, ELMO1, ARL6IP5, DIO2, SPAG9, EIF3H, KPNA6, GOLM1, INSR, PDS5B, KRR1, ARID4A, ARL6IP1, GATM, TNFRSF10B, HLF, ABI2, EGR2, CEP68, RGS10, KIDINS220, QDPR, VSIG4, DSTN, THRAP3, FN1, LIFR, NPTN, KIF5C, CCDC88A, MAP2, PDE1C, SLC11A2, RPS16, NPM1, SFMBT2, SRRM1, LIX1, PREPL, MSN, ATP6AP2, FNDC3B, CSNK1G3, UBR2, GSTM3, DENND4A, POMP, PRKDC, MBD4, ADCYAP1R1, MAP1B, SPATA13, HSPA5, RSU1, RPL15, CALM1, EPM2AIP1, NEFL, SNX30, C3AR1, PAG1, AP1G1, INTS6, RAB21, ABCA5, RPS4X, FAM234B, MAP7, FAT3, TTLL7, SENP6, HIF3A, NEK7, SUCLA2, SUGT1, JMJD1C, LITAF, DLD, TIAM1, NFKBIA, TRA2B, ITGAV, TGM2, BAG3, USP47, ZNF326, NRDC, BROX, CYSLTR2, SPARCL1, CSE1L, RUFY3, ANXA7, CPEB4, HERPUD1, GRM3, ELP2, SCP2, EIF2S1, EPAS1, ABAT, IFI44L, PLAUR, SETX, MYADM, SYT1, SSH1, LCP2, REPS2, VSTM2A, RAD21, YES1, OPCML, PCGF5, UNC80, NRIP1, DNAJC7, IL6, FBXO7, CDC42, SIRPA, GON4L, TRIM9, CLIP1, SLK, NABP1, LAMA4, DOCK11, FAM171A1, MGA, MYOF, PRDX6, GPRASP1, TEAD1, PPP2R5C, PPP3CA, PIAS1, GOT1, GCC2, GRIN2B, NPL, TRIL, FRMD4A, DUSP6, RPA2, TRIM33, PPP1R12A, RPS6, MPDZ, TAOK1, ABCC4, NUCKS1, SLTM, FGD4, CEP97, R3HDM1, CARNS1, TGOLN2, LYST, SNX1, ATXN7L3B, MAP3K5, ZNF24, SGPL1, OLA1, GRAMD1C, UQCRB, PANK3, SCD, RIF1, MT-ND6, SNAP25, ERBB3, PFDN5, IRAG1, CLDN10, HINT1, TSC22D1, ROCK2, PTTG1IP, IL6ST, SMCHD1, RYR2, TSPYL1, EMP1, GBP4, ZZZ3, SLC20A1, YWHAB, RPS5, RBPJ, A2M, CDC42SE2, UFM1, RUNDC3B, CAST, DNAJB4, COPB1, MERTK, GRIK2, FNDC3A, NET1, NLGN1, RPL12, PRPF40A, TCEAL4, STRBP, ITFG1, GNG11, AFF1, MYO1B, GNAS, MED12L, PHLDA1, ARL4A, RPS15A, NECAB1, CHD7, GAREM1, ATM, UBE2D3, DNER, TMSB4X, FEM1C, PPP2R2B, N4BP2, PDE4DIP, CAND1, EIF4H, CNRIP1, UBA52, PFKM, CH25H, DDAH1, PRNP, HSD17B4, PCMT1, RTN3, SELENOF, PON2, NDUFA10, KIF5B, PLEKHB1, SELENOW, EDNRB, PLXDC2, GPBP1, PNP, RUFY2, CPM, SH3GL3, PXK, SOS1, RABGAP1, SORBS2, RAB11A, S100A11, SAV1, MT-ATP6, MFSD6, RPL13A, HSPE1, PLCB4, CLU, NCAM2, LSAMP, IL10RA, SEC31A, PARP9, RPL19, KIF3A, MXI1, MFSD1, REEP5, EVI2B, LYN, LARS1, NCOA1, PPP2CB, SRSF10, DAB2, DOP1A, KCNC2, AHCYL1, CLOCK, TPM3, AASDHPPT, CAVIN2, SIPA1L2, CCT6A, CORO1C, SLC2A1, MTUS1, CLDND1, KPNA4, ATP6V1E1, PTPRD, ZDHHC21, PREX2, PAK1, UBE4A, CTSS, STAT1, RPS27A, UBQLN1, ERBB4, ALCAM, TAX1BP1, MT-CO1, AXL, HBP1, KIF5A, SH3D19, GLDN, APOD, FHL1, ANAPC5, RBMS3, SMG1, GJB6, GABARAPL2, COXFA4, CNDP1, MYSM1, ENAH, CLIP4, BEX1, DHX9, CTNND2, DENND5A, REV3L, CRBN, TULP4, EIF3I, RORA, PSD3, CSNK2A2, CCND2, FBXW7, OGFRL1, ELOVL2, ARID5B, AFF4, RPL28, TM9SF3, CALM2, YBX1, RO60, CCK, SLC13A5, NAMPT, USP34, SCARB2, TXN, KCND3, NDUFA5, CD86, ETNPPL, LMAN1, ATP5MG, SCN2A, HAVCR2, P2RY12, NAP1L3, HSPA9, NUP98, SFXN5, DKC1, PHF3, EPS8, MAP1LC3B, FRS2, CNR1, SOCS6, SKP1, NAV1, WTAP, EGFR, NBEAL1, BNIP2, RALGAPA1, ACER3, AHCTF1, BEX4, NELL2, ZMYND11, ATF7IP, MAPK10, SHTN1, RCN2, UBR5, RPL10A, ABCA8, LONP2, CX3CR1, NAA15, ATP9A, GLI3, ATXN10, ERMN, ANKRD44, ECPAS, SLC2A5, TCF7L2, PADI2, TMBIM6, PTGDS, PPP4R3A, FOXO1, DPYSL2, IPO9, PTPRZ1, CTTNBP2NL, UBN2, SLAIN1, CDS2, TMEM165, UBC, ZSWIM6, EVI2A, TAB2, DAZAP2, PTP4A2, CLEC7A, AASS, HNRNPC, P2RX4, ARHGAP25, COPB2, RALGAPA2, MYH10, DDHD1, TCOF1, PLEKHG1, DMTF1, SYT4, KDM5A, CACHD1, NFAT5, NEBL, TMED5, RBM25, ZHX3, ZNF655, RPLP1, ITPR1, KANK1, BRD10, NR4A2, TANC2, PSAT1, TRIO, GBP2, RAPGEF2, SYNE2, SLC25A5, PHLPP1, CTSB, SMAD3, MOB1A, NTM, ROBO2, CD164, EBF1, PPT1, CD46, TMEM123, KCTD12, SLC39A10, SYT11, CNTN1, ADAM10, MAP1A, TTC17, HCLS1, MTMR2, MAGED1, CCNH, ADGRV1, POLR2B, LGR4, KCNH8, ZBTB20, BOD1L1, SLC18B1, ITIH5, MT-CO3, HMGN1, OLR1, CDH2, SPON1, SLC1A2, NR3C1, MTPAP, JUN, VEZT, RYR3, KLHL32, SYPL1, ELF2, TMX1, POU2F1, SRGAP3, RIN2, ITCH, SPTBN1, ENO1, DNAH7, PTPRE, RFX3, NCAN, MAFB, RPL22, CDK6, CCDC50, PLAT, SERPINI1, GNS, UBXN4, FRMD4B, BHLHE40, RICTOR, EFEMP1, KLF9, ACOX1, GPR37L1, MARCHF7, PPP1CB, ZBTB38, ADIPOR2, TPT1, FADS1, SAMD8, ATP5MC3, SLITRK4, PCYOX1, ELMO2, RBM5, GPR37, SUSD6, RPS3A, ARPC3, DAGLB, DOCK8, MTURN, PLEKHB2, SLIT2, PCNP, DAAM1, SESN3, TUT7, NSG2, INHBA, PSMD1, RHEB, PIKFYVE, P4HA1, PTPN4, CDC5L, USP24, HIPK3, CHRDL1, ADNP, GPR34, NKAIN2, ST18, OLFM1, SLC44A2, USO1, LCP1, MT2A, OPALIN, GABRA1, TMEM47, ARHGAP20, PRDX3, FOS, NDRG2, ATP6V0E1, GRB2, ALDH9A1, PPM1B, PAK3, XRN2, NSD3, SLFN5, FERMT2, NAV2, RAB22A, ARPP21, TTC3, PCDH17, CYCS, ITM2B, RNF144B, RPS20, HMGB1, ARRDC3, SNCA, ACSL4, CDK19, RPL14, PLPPR4, COX6A1, DNTTIP2, GLRX, EFR3B, PAPOLA, GFAP, ESD, DOCK3, CANX, SOD2, SCN3B, SLC4A8, CLIC4, FRZB, YWHAG, TUG1, AGO3, DYNC2H1, SEMA6A, PCDH10, ZMAT1, UBA1, RABGAP1L, ST3GAL5, ADAM17, FRY, ANKRD12, TTL, YWHAE, CACNB2, BHLHE41, GPRIN3, KLF3, SELE, NRXN3, ARHGAP5, TRIP11, HDGFL3, SH3BGRL, PEX5L, FTL, TIAL1, USP33, ANKRD36C, PGK1, SEMA4D, CAPRIN2, SAP18, TACC1, COX4I1, LPL, DPY19L3, CNOT1, RPS7, PLCE1, VPS13D, SLC20A2, CALU, EIF4G3, ZKSCAN1, CREBBP, SOX5, GPD2, CAPRIN1, MAPRE2, MLLT11, FKBP9, RAP2B, SATB1, ASTN1, CYRIA, HSP90AA1, MAPK1, CTNNA3, LPGAT1, MAOA, POGZ, ELF1, SUPT16H, ATP10A, ARMCX3, HSP90B1, NCKAP1L, CTNNA2, SAR1B, RGS4, PNN, ARFGEF3, CD47, KIFAP3, ZNF280D, PNRC1, ATXN2, MDN1, ASAP1, MYL12A, CCL2, ATP1B2, ACSL3, KDM3B, MRAS, MYORG, CSNK1A1, DYNC1I2, PSMB4, S1PR1, HADHB, TMCC3, UBE2J1, MAGI1, CADM2, USP9X, VSNL1, PHF10, HSP90AB1, LAMC1, KIF21A, TFRC, RNF213, CTSC, BRD4, ALDOA, ACAP2, GSN, WAC, FGF14, SLC12A2, SDC4, UQCRC2, TENT5A, WDR26, FER, CMTM6, ACSL6, CAPZA1, NAPG, RPS11, RBMX, PGAP1, MT-ND4, AKAP6, SSBP2, SMAD2, SEL1L, OXCT1, CNN3, MARCKS, GOLIM4, ZFAND5, SLC12A6, NTRK3, RPL5, RHOBTB3, CNTNAP2, ITGA1, ZNF106, SLC6A1, SRSF5, LIMS1, CREM, RPN2, MAL, IGSF6, SLC7A11, RAP2A, GPHN, MCC, BMPR2, FCGR2A, APP, RAB7A, GHITM, GAS7, PRKCE, ROBO1, OSMR, UBE3A, SLCO1C1, IBTK, CTTNBP2, TMT1A, EIF1AX, ZC3H11A, PTAR1, KLF10, ATP1A2, ETF1, AAK1, TMEM41B, ATP2B1, MDM4, SMAP2, CHD6, MYLIP, UTRN, FEM1B, PAMR1, HNRNPA1, RPS8, DPP6, PLP1, SSR1, LAT2, SLC25A12, RAB14, PFN2, ATP8B4, DNAJA1, SPTLC2, FNIP2, RFTN2, ANK3, SMURF2, CREB5, TOP2B, TGFBR2, LUZP1, ANXA1, GRIK1, JAM3, TM4SF18, YWHAZ, NXF1, FXR1, FAT1, RPN1, ATP2B4, EXOC6B, SCG3, PTPN12, NDRG1, ARF1, TPI1, UCHL1, LDLR, CFH, MYO10, RAPGEF5, CTNND1, VIM, PEAK1, PHKB, USP32, TLR1, LTN1, SLC14A1, ELOVL7, RANBP3L, NSD1, PRPF38A, PIAS2, NFE2L2, CXCL14, HIGD1A, SEZ6L, NEGR1, PLEKHA5, SIPA1L1, RPS19, CFLAR, GABRG2, GABRA4, MYO6, ZMYM2, EIF4B, PECAM1, PITPNC1, GNAO1, CPNE3, AK4, EIF5, RAB3IP, ARHGAP21, SYNPR, CCT8, LAMA2, GLG1, AGAP1, VAMP3, LNPEP, DNAJA2, CELF1, ETNK1, TOR1AIP1, SCN1A, RAB5B, NASP, VIRMA, RPL23, TP53BP2, MBNL1, PRDM2, PRKAR1A, CD4, SLC25A37, YIPF6, MDM2, CREG1, MAP4K5, CST3, EIF4EBP2, DUSP1, CADPS, CRIM1, MBNL2, NDUFB9, LHFPL6, WDR7, TXNL1, NCKAP1, CACNB4, RPL3, ZYG11B, FAM107B, LARP1, DDX3Y, SRGAP2C, PKM, RUNX1, HNRNPH3, B3GNT5, CHMP1B, PSMA3, GOLM2, HEPACAM, CHGB, ANKIB1, NAPB, SMIM14, CHD4, ARHGAP32, NARS1, ZC3H13, SPRED1, MEF2A, EIF3A, ATP2B2, SF3B2, MCL1, PDZD2, HIF1A, URI1, ARHGEF12, ZNFX1, TUBB2B, SLC25A4, ID4, TLR7, SLCO2B1, PAQR8, ARPP19, ZBTB10, TPP2, ASPA, RNF168, SLC44A1, RIGI, FKBP5, DNAJC3, ALDH7A1, RPS25, MYRF, MEGF10, BTG1, TLR4, NREP, ALDH6A1, RAB6A, ITPRID2, EIF2AK2, DPP8, SH3TC2, ADORA3, DNAJC6, TTN, FNBP1, PLK2, CNTN2, RPS27, MPP1, FLT1, DMXL2, SIK2, NKTR, STRAP, BBS2, SERINC5, NFIB, IL1B, NR4A3, HLA-DMA, RB1CC1, ADAMTS1, NPEPPS, IFRD1, LRPPRC, RACK1, ZNF91, TASOR, VDAC3, PICALM, ROCK1, EP300, SRSF3, BCAP29, STARD7, PRCP, LPAR6, UQCRH, SF3A3, SP1, UBR1, PPP2CA, MARCKSL1, LRRC8B, GABRA2, PSD2, WDR17, CBR1, DOCK5, TNR, HDAC9, HLA-DRA, HIP1, DIXDC1, NAP1L1, DRC11, SEPTIN3, SOD1, MAP4K3, PUM1, P2RX7, PPIP5K2, XPO1, MACROH2A1, ARCN1, SCAPER, CHN1, FBXL5, AKAP12, PHF21A, HIVEP1, MFF, ARPC2, ARIH1, RTN1, FTO, GAD1, FYB1, TET2, SRGAP2, A4GALT, KAT2B, VPS13B, RAB1A, SLC25A36, PHACTR2, CHD2, SERINC3, ST8SIA3, CCP110, SEC63, ENPP4, EPRS1, STAG1, PDCD6IP, CBL, KMT2C, CCL4L1, CD83, IL13RA1, ACACB, ID2, IFITM3, RBM6, PDS5A, OAT, MYH9, CEMIP2, BCLAF1, DZIP3, RESF1, CSMD3, ATP6V1A, PER3, NFASC, ARID4B, NPC1, SRSF2, SEPTIN7, PNMA2, RAB31, PRKCA, STK4, GRK3, MAF, PAK2, CCL3, AKAP9, HELZ, RNPC3, PTPRB, PPP1R3C, NUFIP2, CHSY1, TMEM245, CRYAB, MSI2, SLC4A4, SERPINB9, ANKRD17, RAP1A, CARMIL1, DHRS9, HIGD1B, SLC1A4, GPCPD1, STMN2, CAMSAP2, ANKH, CTSL, SOS2, FAM168A, FGFR2, CLTC, PUM2, IFI16, HIPK2, ATP6V1D, TNPO1, YWHAQ, REL, CXCL8, PDE8A, CHORDC1, THRB, RPS24, ATF3, BCAS2, CYLD, MDH1, LIMCH1, BMP2K, PNISR, TPM4, MSMO1, CHL1, SEMA5A, GLTP, ZNF451, GAPVD1, UGP2, PNPLA8, RAB18, TNS3, RPS23, DCLK1, FARP1, ANXA3, ABCB1, LPAR1, HNRNPH1, TNS1, KDM3A, MYO5A, KIF13B, RAB6B, ADGRF5, LAMP2, GLUD1, FUBP1, CCN2, BEX3, IL6R, PHIP, CBX5, GSPT1, CCSER2, PARP14, CDH6, PRKCB, SLC1A3, DR1, ITM2A, PRUNE2, DYNLL1, RPL7A, PRKD3, PTPN13, MAPRE1, SH3GLB1, TRPM3, ARHGAP29, EIF3M, CREG2, ELL2, DDX18, RASA1, MRFAP1, ELAVL4, GNG2, AMER2, ATF6, HLA-DPB1, PTCH1, TJP1, DNAJB6, UBA6, SAMSN1, RPS6KA3, ATP2C1, MAPK1IP1L, ITGB1, SLA, EML4, NIPBL, SCD5, ENDOD1, RANBP2, ABL2, STAG2, TSC1, OXR1, ERC2, GNA13, RPH3A, KCNMA1, BBX, HECTD1, PMP22, SRPK2, SARAF, ALDOC, TRIM2, NIPAL3, SLC8A1, MYL6, CSF1R, TAOK3, CLMN, RBBP6, ZFP36, SFRP1, ZBTB37, CYB5B, TF, RHOH, LRIG1, ALDH2, SERPINE2, CSGALNACT1, PER2, PNMA8A, SERPING1, MYT1L, OMG, TMOD2, ASPH, AQP4, SERPINE1, ATP5PF, MECOM, ZNF385D, DDX3X, UBE2H, IRF2BP2, WDFY3, AHNAK, AGTPBP1, HIPK1, ARGLU1, PLEKHH2, CYFIP2, NRXN1, UBAC2, SET, CYBRD1, PMAIP1, PALLD, SLC4A10, HNRNPH2, FOXN2, INSIG1, DPYSL3, BCAT1, AMPH, NUAK1, NACA, MT3, WNK1, EIF2S3, LPIN2, TSPAN3, RBM26, SMARCC2, LRP4, LAPTM5, JAM2, KALRN, MAML2, TRIM22, EIF4E, TM4SF1, CSRNP1, PITPNB, GPAM, CRB1, NLRP3, DYNC1LI2, CNBP, PAM, ATP1A1, PIK3R1, YBX3, TUBA1B, ADGRL2, TLK1, CEP170, RHOB, HTRA1, DYNC1H1, APBB1IP, PELI1, NHS, ARAP2, TP53BP1, COX7C, RAB10, GNB1, ASH1L, H2AZ1, BCAS1, BEX2, GPX3, FAM171B, EEF1B2, MAP7D2, SORT1, KMT2E, CS, VMP1, PCDH7, CNOT6L, CKAP5, RAB3C, GRIA2, SNU13, EDEM1, KIAA1217, GNAI3, WASF2, DKK3, EEIG2, SCRG1, ANKRD40, TAF7, KCNN3, GUCY1B1, DST, DLC1, CAVIN1, RASGEF1B, EID1, RBMS2, HDLBP, SH3BGRL2, TM9SF2, TMEM33, CDKL5, AKAP11, REEP1, WSB1, SACS, NAP1L5, SRSF11, LGI1, UBA3, RSF1, CD59, STXBP1, XRCC5, PRP4K, NBEA, CYFIP1, PPFIA2, KBTBD8, NCALD, PTP4A1, NID1, SRGN, EIF4A2, RPL30, FCGR3A, NFKBIZ, PAIP2B, CLASP2, SCOC, EFR3A, ZFC3H1, GRIA3, SNRK, SCAF11, RLIM, ADGRB3, PTPN14, ADD2, RAN, KLF7, SV2A, FAM199X, KCNB1, SYN2, SEPTIN8, DOCK9, SRSF6, IL33, COL4A5, PPM1K, PCF11, DAD1, GABRG1, SSB, MARCHF6, CLDN11, SELENOT, MPEG1, BTF3, KIAA0232, GLIPR1, FOLR2, CPD, ITGB8, RPL37A, COL1A2, ITPKB, PIP4K2A, HOOK3, AK5, CAMK4, HHIP, SETD5, TCP1, ATXN1, NEK1, PLSCR1, PEG3, PODXL, NOTCH2, FBXO21, MGAT4C, GDI2, ITPR2, ALOX5AP, HSPA8, EPB41L2, FMN1, EMP2, RUNX1T1, IGF1R, NR1D2, MPRIP, MT-ND1, CSRNP3, MACF1, MAN2A1, MEF2C, IL1A, ZNF518A, LONRF2, FKBP1A, SLC30A9, TRIM44, APPL2, LRRC8A, AGO2, SCG2, STXBP5L, TRIB1, ARFGEF2, DDX21, GAB1, TMTC2, PHACTR1, MGLL, PLAAT3, NR4A1, PGM2L1, FUT9, APLP2, ATP2A2, MARCHF1, GABRB1, TMEM52B, FEZ1, TCERG1, DBI, TIMP2, SLC41A1, TMEM87A, ZFP36L1, PTEN, AFDN, BTG2, SRP72, CACNA1E, ARPC5, RPL27A, SESTD1, NRIP3, PAFAH1B1, PAPSS1, TUBA1A, MALT1, ADCY2, SDC2, SMARCA2, CHP1, HBS1L, PPIA, STOX1, CCL4, GAD2, HACD3, RGS1, CAPZA2, KLF6, PSIP1, EGR3, TAF1D, ATP13A3, FSTL5, PSEN1, PRKCH, PHF20L1, TSC22D3, CALCOCO2, CAMK2D, RFX4, ADD3, APOLD1, YPEL5, OMD, FAR1, CNP, MED14, RPL7, PJA2, IFNGR1, SBDS, SHPRH, ATP8A1, SLC25A18, TUBB2A, C3, PBX1, DDX1, NPAS3, PIK3R3, UACA, IFITM1, SPP1, PDE3B, PABPC1, ABCA1, PPFIBP1, GNAQ, ATP6V1H, ST13, MYO9A, FYN, EIF1, CXCL1, SRSF4, DAPK1, OSBPL1A, RPL6, ANLN, RNF13, LDHA, MT-CO2, GPR155, PLSCR4, TSPAN7, KTN1, AMD1, BCL2A1, REPS1, SPECC1, CSMD1, ANKRD36, BAG4, MPHOSPH8, ANXA5, RAPGEF4, HNRNPA2B1, STX7, ZNF638, PRKACB, GPM6B, CEP350, APLP1, MT-ND5, ARID2, RABEP1, OCIAD1, HEG1, ARNT2, BAALC, TBL1XR1, KDM5B, COPA, TCN2, SRSF1, WASF3, CAMK2G, DOCK7, FNBP4, ARID1A, DNM3, COBLL1, RPL35A, NCOA7, HOPX, MOG, RNF141, ASNS, RTN4, SYNJ2, ACSS1, H2AZ2, UBR3, CHN2, PPARGC1A, RNF149, B2M, SMC1A, ATP1B1, UBR4, PIK3CG, SETD2, AGL, ABHD2, CKB, UGT8, ARHGDIB, TASOR2, ST8SIA4, SPOCK3, THSD7A, CCSAP, MIDEAS, RASSF2, SMARCA5, SELENOK, DCHS2, EEA1, TPM1, NFIA, CALD1, SPRY2, IRAG2, CBFB, ATG3, CDH13, GRAMD2B, PSME4, NRCAM, PSAP, SAT1, FUT8, CCN1, SLC39A12, STAT2, FOSL2, HPGDS, PURA, PCDH9, LRRFIP1, RPS14, OTULINL, BRWD1, HSDL2, PAX6, FOLH1, CHPT1, SORL1, ARHGEF6, NCOR1, PHACTR3, NCOA2, SMARCA1, UBASH3B, GNAI1, AKAP13, PTN, COX6C, SRRM2, PPP1R15B, PPA1, SBNO1, MFSD2A, CDC14B, NUMB, REEP3, LAP3, PTGES3, ACTR3, IRAK3, ANK2, EPHA4, DOCK4, DIS3, PTCD3, EFCAB14, SLF2, HMGCS1, NF1, STMN1, EEF1A1, DLG2, PLCB1, CD84, CACYBP, ENOPH1, DNM1L, NBR1, CELF2, PTAFR, ITM2C, YWHAH, BLCAP, GAN, IFI44, SEPTIN11, ARHGAP26, CD44, MAN1A2, ZC3HAV1, HLA-DPA1, LPP, CD55, FSTL1, CXADR, DOCK10, KIT, IL1RAP, TLN2, APC, SCN8A, GNB4, LDHB, TSC22D2, HSPA2, RORB, PHF20, PTPN11, AZIN1, TAL1, ZDHHC9, PPP1R12B, RPLP0, SNX6, ADAM22, SLC7A7, SLC24A2, MAT2A, CLINT1, GOLGB1, CDH19, OGT, USP53, ATP6V1B2, ITGA6, SPTAN1, SCAMP1, PACC1, NDRG3, ZNF148, CSNK2A1, RPL13, VDAC2, ACTG1, SLC38A1, RAB2A, CNTNAP4, KMT2A, KLF4, HERC1, CDV3, HLA-B, ACTR2, OSBPL8, SRI, ZEB2, MKLN1, ZFYVE16, ADGRA3, RPL8, ZNF207, ME1, FRRS1L, CAMTA1, PDXK, ABI1, SASH1, JUND, TPD52L1, NFKB1, FLRT2, MBP, WWTR1, CDC42BPA, USP7, TBC1D4, LUC7L3, KLHL42, HNRNPD, FAM135A, SNX5, FGFR3, IRF8, PLEK, SH2B3, SMC3, IPO5, FOXO3, LMBRD1, SYT16, FMNL2, CDC73, RHOU, ANKS1A, BRD2, SEMA6D, DNAJB14, ANXA2, GPM6A, CCT2, HNRNPA3, SON, GOLGA7, ENTPD1, DHRS7, PHYHIPL, SNAP91, PPP1R15A, G3BP2, IST1, F3, FGD6, BAZ2B, STT3B, SYNJ1, MAPK6, PCNX4, PTBP2, ANKS1B, GRIA4, ATP6V0A1, TNIK, RSRC2, IQGAP1, OSBPL11, DDX17, AIF1, CYP4V2, PCM1, RPS3, FNBP1L, RPL27, FBXO32, CCL3L3, HEPH, PDK4, DCN, SORBS1, ZEB1, AP2B1, MOSPD2, ATP6V1C1, MYEF2, TERF2IP, SWAP70, LRRTM2, SP3, ATP5F1C, HSPA6, CACUL1, CXCL2, ICE1, PPP1CC, QKI, EIF4G2, IGSF11, GOLGA4, MYCBP2, SLC2A3, SYAP1, KCNJ10, HUWE1, PRRC2C, LRP1B, DCUN1D1, HEXIM1, GLUL, SCG5, BLNK, KIAA0319, FDFT1, ARL4C, DMD, TRPS1, MTR, FAM91A1, MOBP, SCIN, AKR1B1, PIK3C2A, LDLRAD4, RPS18, ZFHX4, ZFP36L2, NHSL1, TOPORS, CA2, CD74, LPCAT2, BIRC6, AHCYL2, MED13, RIMKLB, RNASET2, POGK, INPP5F, OGA, PPP2R2A, PSME1, SLC3A2, VPS35, SPG11, PRDM1, SLC15A2, RASGRP3, TMEM106B, SLC6A12, NUDT21
